Paper: PMC7131892 (part 126 of 222)
Gene lists read by software from the paper's tables and supplementary files (Rummagene). Names were converted to human gene symbols, whatever the organism studied; row order is not kept.

Column: NIHMS1554664-supplement-Sup_DataSet_4.xlsx-GO_AD_FB-Unnamed_74
Genes (74): ABHD17B, ACSBG2, ADCYAP1, ARPIN-AP3S2, ATF4, ATXN7, CAND1, CCM2L, CCT7, CENPC, CHEK2, COMT, CRTAM, CSPG4, CSRP3, CYP1A1, EIF3D, ERMN, EXOC4, FXYD5, GALNT10, GLO1, GRIN2B, H2AX, IFNA10, IL6, ITGB3, ITGB4, KPNA2, KPNB1, LATS1, LRRC59, MAPKAPK5, MASTL, MED26, MUS81, NFATC4, NINL, PGF, PHF19, PKN1, PLXNB1, POLI, PRG3, PRIM2, PRKD2, PRKDC, PRKN, PTEN, PUM1, RAB26, RAC3, RB1, RGS9, RIOK3, RNASE7, SASH1, SEMA4D, SHLD1, SLC23A1, SMARCA5, SNCA, SOX15, SPACA7, SPTA1, STMN2, SYNJ1, TACR1, TNFRSF13B, TP53, TRIM34, TRIP4, TSEN2, YES1

Column: NIHMS1554664-supplement-Sup_DataSet_4.xlsx-GO_AD_FB-Unnamed_75
Genes (71): ACSBG1, AP5B1, ARHGAP27, ARHGEF10, ARMS2, ASS1, ATR, BIN1, CACNA1A, CACTIN, CCNE1, CDK5RAP3, CKAP5, CRB1, CRY2, CYP1A2, CYP26A1, DGKH, DIS3L, DLG4, DNAAF11, DNMT3A, DUSP22, EEF1E1, EP300, EPB42, F2RL1, FCER1G, G3BP1, GALR2, GCN1, GYPC, HDAC2, HSF4, HSPA8, IGFBP5, IL1RN, ISG15, ISG20, JUND, KAT6B, LARGE2, LMO4, LTBP4, LYN, LYZL4, MUC13, MYBL2, MYOM1, OASL, PTPN11, PTPN6, RAB11FIP2, RAB31, RAN, RAP2A, RELN, RPS6KB1, RYR1, S1PR1, SHPRH, SLC26A5, SLC35D2, SYBU, TCF12, TGFB3, TMEM97, TRMT44, TUBB1, UBE2F, ZC3H12A

Column: NIHMS1554664-supplement-Sup_DataSet_4.xlsx-GO_AD_FB-Unnamed_76
Genes (70): AAGAB, ABR, ADIPOQ, ALDH3A1, B4GALNT2, BCL2L2, CA2, CBLIF, CCL21, CCR6, CDK5R2, CHMP4A, DYRK1B, EIF4G2, GATAD1, GGT7, GNAI1, GOLIM4, GOT2, GPER1, GTF2A2, HIC1, HNF4A, IL11, IL36RN, IL6, IL6ST, INSR, MAPK8, NFKBIA, NPM2, NUDC, NUP88, OLFM4, PHF2, PIH1D1, PLXNB2, POP5, PRKAA1, PRKAG3, PRLHR, PTGDR2, PTPN1, PURB, PXN, RPS3, RPUSD3, SENP2, SERPINA1, SHANK1, SHPRH, SLC34A1, SMAD7, SNPH, SP3, SSNA1, STAU1, TBX19, TEN1, TGFB1, TMEM33, TMOD1, TRPM2, TSLIG3A, TUBA1A, UBE2G2, VAMP5, WBP2, WDTC1, WNT5A

Column: NIHMS1554664-supplement-Sup_DataSet_4.xlsx-GO_AD_FB-Unnamed_77
Genes (70): ACSS2, ADAM21, AKAP8, ALDOA, ARMC7, ARNT, ARPC5L, ATR, AURKB, BAP1, BMAL1, C7, CARD8, CBL, CDCA5, CHMP1B, CMKLR2, COL1A1, CRHR1, DEGS1, DPP4, EPHA4, FCGR3B, FEN1, FGG, GOLGA2, GPR32, H4C16, HELLS, ICAM1, IFNA1, IGSF8, IL33, ITGA7, JAK2, KIF3B, KLF5, LARGE1, LCP1, LZTS2, MIS18A, NFATC2, NFATC4, NYAP1, OIP5, PAX8, PEBP1, PPP1R9B, RAB11FIP4, RIPK1, RTEL1, S100A10, SAFB2, SFRP1, SHANK2, SLC2A14, SLC2A4, SLC2A9, SP4, ST18, STXBP6, SUMO1, TLE3, TRADD, TUBA1C, TUBG1, UBE2N, UBOX5, WDR4, ZG16

Column: NIHMS1554664-supplement-Sup_DataSet_4.xlsx-GO_AD_FB-Unnamed_78
Genes (68): ACVR1B, AKT2, ARC, BFSP2, BMAL1, BNIP3L, CASP1, CCNK, CCT5, CDK7, CDKN2A, CHAF1B, CNOT7, COMMD1, DAG1, DEFB103A, ERRFI1, EXOC4, FAF1, FGF9, GADD45A, GATAD2B, GINS4, GOLGA3, GPR132, GTF2F1, H2AX, HDAC5, HSF4, IFNA21, INSL4, KPNA7, MAPRE1, MAS1, MED1, MFGE8, MIER1, MMP9, MTPN, MVD, MYO1G, MYO7A, NECTIN1, NKX3-1, NUP98, PCMT1, PCSK5, PDE4D, PIGR, POLR3K, PPT1, PRKAA1, PTTG1, RNASE2, SERPINB4, SMCP, SUFU, TAF4B, TCFL5, TFEC, THNSL2, TOP3A, TRARG1, UBR5, USP49, XCL1, YES1, YWHAE

Column: NIHMS1554664-supplement-Sup_DataSet_4.xlsx-GO_AD_FB-Unnamed_79
Genes (67): ACLY, ACTR2, ADCY7, APEH, BBS1, BMPR2, BUD31, CASQ1, CCNE1, CCT3, CD81, CDK5RAP3, CHRND, CIB2, CIITA, CLOCK, COL25A1, CREBZF, DIXDC1, EFTUD2, ETF1, FBXL7, FFAR3, FLT3LG, GAPDH, GMEB2, HMGA2, HMGB1, HSD17B3, INPPL1, IRF9, IRS1, ITGA6, KRT19, MAP1LC3A, MBD3L4, MIF, MUC20, OSM, OTUD1, PADI4, PANK2, PHOSPHO1, PRKD2, PRKN, PTPN11, QPRT, RAN, RGS2, RNASE3, SCD5, SELENOK, SERPINF1, SGCG, SLAMF1, SNRNP70, SPACA3, SPPL2A, STK4, TBX6, TERF1, TET2, TP53, TRAF2, TYW3, WNT2, ZBTB16

Column: NIHMS1554664-supplement-Sup_DataSet_4.xlsx-GO_AD_FB-Unnamed_80
Genes (68): ABL2, ADIPOQ, ADNP, APP, B3GALNT1, BBC3, BMF, CCN2, CD200, CHSY1, CNTNAP2, CORO1C, DDX60, DEFB103B, DLG4, EDF1, ERBIN, ERLIN2, ERMN, FLI1, FLNB, GAK, GHSR, H2AJ, IFNA7, IL6, ILK, INSL3, IRS2, KLF5, KNG1, KRT15, M1AP, MED4, MYPN, NCAPD3, NDRG4, NEIL2, NLRC5, NOD1, PARP4, PBX1, PITPNM2, PLB1, POM121L12, PPARGC1A, PSMC3, PTK2, PUS10, RARA, RNASE6, SATB1, SENP8, SF3A2, SKOR2, SMAD4, SPRED2, STAT5A, STYXL1, TCF7L2, TNNI3K, TRMT1L, TSPO, UBE2L3, URI1, VPS4A, YWHAE, ZPR1

Column: NIHMS1554664-supplement-Sup_DataSet_4.xlsx-GO_AD_FB-Unnamed_81
Genes (66): ABCB6, ABI1, AIP, ALOX5AP, ANPEP, ARPP19, BCAN, BUD31, CALM2, CARD18, CARM1, CENPU, CHEK2, CRK, CTSG, CTSZ, DDIT3, DEFB4B, FCN3, FSHB, GABBR2, GPI, HLX, HMGA2, HSD17B12, HUS1B, IFI44L, IFNA14, ITPRID2, KATNAL1, KRT9, LMNB1, MUC15, MYH10, NFAT5, NOL3, NPRL3, NUDT16, NUP98, OSTN, PDGFD, PDLIM1, PIK3CA, PITPNM3, PLA2G5, POU4F1, RABIF, RANGRF, RECK, RGS4, SAXO1, SLC2A4, SLC9B1, TAF10, TAL1, TBC1D2, TGFB1, TIMM50, TMEM158, TNFSF11, TNS2, TRPA1, TSEN34, TYW5, USP7, YAP1

Column: NIHMS1554664-supplement-Sup_DataSet_4.xlsx-GO_AD_FB-Unnamed_82
Genes (64): AASDHPPT, ACVR1C, ANKFY1, ASIC1, BACH1, BHMT2, CACTIN, CDCA3, CDK5R1, CHRNB4, CTCF, CTSV, DECR1, DYNC1H1, ECM1, EIF4ENIF1, EXOSC10, EYA1, GATA3, GPC5, HERC5, HHEX, HIF1A, HSP90AB1, IFNA13, IFNG, ITGB3, KRT1, KRT20, LILRB2, MEFV, MET, MST1R, MUC17, NASP, NECTIN4, NIBAN2, OTUB1, PDE4D, PIK3CD, POR, POU2F1, PRRT2, PTK2B, RB1, RBBP4, RPP14, SHLD3, SHROOM3, SLC2A7, SLC35D3, SLC41A1, SPART, SUMO2, SUPT6H, TAF6, TGFB1, THADA, TLR2, TRIB3, TRMT13, TRPC1, WHAMM, ZC3HC1

Column: NIHMS1554664-supplement-Sup_DataSet_4.xlsx-GO_AD_FB-Unnamed_83
Genes (63): ADAM9, AGO2, ARL8B, ARNT, ATP1A3, B3GNT2, BLM, CCM2L, CHAC1, CHD1, CIART, CNDP2, COPS5, CXCL9, DHRS2, DSP, EIF2S1, ELP6, ESR1, ESR2, EZH2, F2, FBXW7, FRMD5, GTF2E1, H3-3A, IFNA17, IRX5, LAMP1, LIMK1, MED13, MPHOSPH8, MYO7A, NEDD9, NUP107, OXSM, PPP1R13L, PRPF31, PTGES3, RAB24, RASGRP1, RNASEH1, RPGRIP1L, RTN4, RXFP2, SALL1, SDCBP, SLC2A10, SLC8A2, SLIT2, SNCA, SPINK1, STRA6, SUMO3, TIAM1, TNNT2, TPM1, TRAF3, TRARG1, TRPS1, UBAP2L, USP39, ZC3H13

Column: NIHMS1554664-supplement-Sup_DataSet_4.xlsx-GO_AD_FB-Unnamed_84
Genes (63): ANGPT2, ANK2, AP2A1, BBOX1, CCN2, CCNB1, CHRNA1, CNTN4, CYP1A1, ELL, FAM20C, FBXL5, FFAR3, FUT3, GSDMD, GSTT2B, GTF2H2, HMGB2, HNF4A, HSD17B4, HSF1, IFNA4, INPP5D, ISG20, ITGA11, ITGAM, KAT6B, LSM6, MAPK14, MAPK8IP1, MAPRE1, MED31, METTL8, MRPL19, MUC16, MYOM3, OLAH, OPA1, OPRM1, OTUD3, PDLIM4, PERP, PSRC1, PTGIS, PTN, RAB11A, RDX, SELP, SFI1, SFRP4, SH3GLB1, STARD9, TBXT, TESK1, TGFB1, TGFB1I1, TLN2, TOX3, TSLP, TTN, UBE2J1, ZBTB7B, ZPR1

Column: NIHMS1554664-supplement-Sup_DataSet_4.xlsx-GO_AD_FB-Unnamed_85
Genes (61): ABI2, ABL2, ACSS1, AFAP1L2, ARRB2, ASB14, C2CD5, CASQ2, CAV1, CCDC3, CD14, CD28, CDCA8, CDH5, CDHR5, CEP290, CFAP157, CSPP1, CTCFL, CTSZ, DONSON, DPAGT1, E2F1, EGLN3, EMILIN1, FOXH1, FRMD3, GAS6, GHR, GOT2, GSTO1, HSPA9, INS, IRS2, ITGAX, KCTD9, LSM14A, MAPK8, MAZ, MEGF10, METTL2B, MYH14, MYO5A, NAMPT, OTUD7A, P2RX4, PKN1, POP7, PPARG, PRDM9, PRSS37, RAB23, RB1, RFFL, SMARCD2, SUPV3L1, TCF7L2, TRIM14, UNC50, USP7, WNT2B

Column: NIHMS1554664-supplement-Sup_DataSet_4.xlsx-GO_AD_FB-Unnamed_86
Genes (62): ABCG2, ADAM17, ADM, AGO4, ARHGEF7, B3GALT1, CARM1, CENPN, CHRNA1, CRX, DCP2, DLG4, DPYSL2, ERBB4, FASTKD4, FGF8, FPR1, GAMT, GH1, GHRHR, GPC6, GSK3A, GSTM1, HBP1, IL1B, ITGAV, KAT2A, KAT6B, KCNA7, KIF26B, KRT2, LYN, MADCAM1, METTL21C, MTRR, NAT10, NR3C1, NR4A3, OSTN, PDGFRB, PMAIP1, POMZP3, PRXL2B, QNG1, RAB23, RFLNB, RIGI, RP1, SH3BP5L, SLCO4A1, SUMO1, SUMO2, TAF5, TAL1, TMCO6, TONSL, TPM3, UNC5CL, USP50, VDAC2, VPS13A, ZNF830

Column: NIHMS1554664-supplement-Sup_DataSet_4.xlsx-GO_AD_FB-Unnamed_87
Genes (59): AKAP6, AP3B1, ARHGEF7, BCHE, BLM, BUD31, CACYBP, CBLL1, CCT2, CDC50A, CENPV, CLN5, CSGALNACT1, DCTN1, ESPNL, ETV2, F2, FGD4, FKBP1B, FSD1, GATAD1, GSTM5, H3-3A, HNRNPU, IFNAR1, ITGAV, KIF15, MICAL1, MSH2, MTPN, MUCL1, MYOCD, NDRG1, NR1I3, ORMDL3, OTULIN, POLR1B, PPARGC1A, PRKAR2A, PRMT1, PROS1, RANBP1, RAP2A, RBBP4, RNASE8, RUFY1, SEMA4D, SKP1, SLC27A1, SLC2A7, SLC45A3, SUFU, SYS1, TBX3, TFAP2A, TNKS2, TRMT10B, TUBB8B, USP47

Column: NIHMS1554664-supplement-Sup_DataSet_4.xlsx-GO_AD_FB-Unnamed_88
Genes (60): AADAC, ADIPOR1, ADRA1A, AGRN, AKAP5, AMHR2, ANGPT1, APP, ARL2BP, ASS1, BBC3, CARF, CATSPER2, CAV2, CHAF1A, CHAF1B, CRKL, CSF3, DLX5, DMRTA2, EDNRA, ENDOV, ENG, FCN3, GSTM3, GTF2E1, HAUS3, HCLS1, HSPA6, HTATIP2, IL1B, IPO13, ITGB6, ITGB7, MACROH2A1, MAP3K1, MAPK3, MED1, MEOX2, MUC6, NUP155, PARP1, POLR2H, PPIF, PTK2B, RACK1, RPUSD4, SBF2, SLC2A10, SPMIP6, SPN, SPTBN2, TAGLN3, TRMT5, TUBB4A, URB2, USP32, VEGFB, ZNF281, ZP1

Column: NIHMS1554664-supplement-Sup_DataSet_4.xlsx-GO_AD_FB-Unnamed_89
Genes (60): ABCA2, ACD, ADRA1A, ALDOA, BCL6, BIRC2, BLNK, CASQ1, CAV1, CD79A, CDK3, CENPF, CHST5, CNOT9, CYP3A4, DAB2IP, DCTN3, DES, ELSPBP1, EXO1, F2R, FOSB, GGT7, GHSR, GJA1, GLI3, H2AZ1, H3-4, HCLS1, ITGA4, ITGAX, KDM4B, KIF27, KLC3, MMS19, MUC1, MUC13, MYO10, NKX2-1, OPA1, PADI4, PDCD10, PFN1, RAB6A, RABGEF1, REL, RYR1, SH2D3A, SLC40A1, SMPD3, SYTL1, TACR1, TADA3, TBC1D10A, TFEC, TOPORS, TRIM37, TRUB1, VAMP2, XCL1

Column: NIHMS1554664-supplement-Sup_DataSet_4.xlsx-GO_AD_FB-Unnamed_90
Genes (57): ACTA1, AIP, ALOX15, AP4M1, ARHGAP45, AURKC, BRIP1, CCR7, CD226, CDK1, CDK5RAP3, CENPX, CHST12, CKMT2, DIPK2A, EML5, EPHX2, ERRFI1, FUT1, H3-3A, HOXA5, HSP90AB1, IFNAR2, INS, IQGAP2, IRAG2, JPH3, KIF13A, KPNA1, LIMK1, MAPK15, METTL16, MICALL1, MTOR, MYOG, NF1, PARK7, PDE12, PPAT, RECQL4, RPS19, RPS6KB1, RUNX1, SKAP1, SKP2, STUB1, STX17, TERT, TPH2, TRMT61A, TUBB6, USP19, WNT2, WNT5A, WNT7B, XPR1, YWHAE

Column: NIHMS1554664-supplement-Sup_DataSet_4.xlsx-GO_AD_FB-Unnamed_91
Genes (57): ABRAXAS2, AGRN, ALG10B, APOL2, ARHGEF2, CACNG8, CATSPER3, CCND2, CDC5L, CHD3, CRYM, CYP1A1, ECT2, EGFR, ERN1, ESPNL, FBXW7, GATA4, GCH1, GH1, GLCE, H3-3A, HCRTR1, IFNGR2, IST1, KCNJ2, KDM1B, LHPP, LYST, MED13, MEOX2, MSX1, MYH15, MYO5A, NR6A1, NRF1, NSUN5, NUP98, PACSIN2, PIP5K1C, PRKAA2, PRKN, PRMT2, RDX, RGS2, RIPK2, RTN4, SMC5, SPATA46, SYTL2, TADA2B, TBCB, TRAF2, TUBAL3, UBASH3B, UPK1A, URM1

Column: NIHMS1554664-supplement-Sup_DataSet_4.xlsx-GO_AD_FB-Unnamed_92
Genes (58): AP2A2, B3GALT6, BCL10, BECN1, CAMKK2, CAV2, CBLB, CCR2, CLGN, CORO7, CRYZ, CXCL13, CYP1A2, DDX5, DOCK7, DSP, DUS2, ERCC3, EZH2, FOXH1, FSD1, GSN, HDAC5, HPGD, HTRA2, IFNK, IQGAP1, KIF23, LIF, MEGF10, MMACHC, MYH9, MYO10, NDEL1, NDST4, NR5A1, NUP43, PAK1, POU2AF1, PRDM12, PRELP, PRND, PRR5, RPP25, RUNX1, SH3BGR, SMARCC1, STK3, STX4, SYNM, TERF2IP, TGFBR1, TIPARP, TNFRSF19, TRIM16, VCPIP1, YTHDF2, ZMIZ1

Column: NIHMS1554664-supplement-Sup_DataSet_4.xlsx-GO_AD_FB-Unnamed_93
Genes (56): ADAR, ARL3, B3GNT4, BIN3, CASC3, CAV1, CCDC88A, CDKN1B, CENPS, CPQ, CTNNB1, CTSV, CXCR4, DNMT1, EDN2, EIF3E, ELOVL7, ENG, ENTPD5, EPC1, EPO, EXOSC4, FAM170B, FEZF2, GADD45G, GHRL, GPER1, H2AZ1, HMGA2, IQGAP1, IQGAP2, ITGA10, KIF7, MAPT, MEOX2, NFKB1, OPA1, PAPSS1, PDGFA, PIKFYVE, POLR3A, POP5, PPP1R9B, PSMD9, RAB3D, RANGAP1, RGS4, SERINC3, SIRT1, SKAP1, SSX2IP, TAF6L, TAGLN, TMT1A, TUBA8, UFSP1

Column: NIHMS1554664-supplement-Sup_DataSet_4.xlsx-GO_AD_FB-Unnamed_94
Genes (55): ACTG1, AHR, AHSA1, ANG, C2CD5, CALM3, CCT4, CD46, CENPN, CEP55, CNIH3, CNR1, COL1A1, CPNE2, DMGDH, DNAH11, DYDC2, EDC3, ESPN, FABP5, FUT2, GTF3C5, H3-4, HDAC5, HMGA2, HMGB1, HMGB2, ING4, IQCF1, JAK1, JAK2, KERA, LCMT2, MAP3K10, MUC12, NEUROD1, NOD1, PIN1, PLK1, POU4F2, PPP2CB, RAMP3, RNF38, ROBO3, RUVBL1, RWDD1, SEMA4D, SFRP1, SHMT1, TENM2, TMPO, TP53, TRIM28, UTRN, ZFAND5

Column: NIHMS1554664-supplement-Sup_DataSet_4.xlsx-GO_AD_FB-Unnamed_95
Genes (56): ABL1, ADRA1A, AKAP9, AREG, ARG1, ATP7B, BHMT2, BMPR1A, CCR5, CCT5, CLIP2, CNN3, CSAD, DAB2, DEFA1, DMRT1, DUS1L, EIF5, ERBB2, ERCC2, ERCC3, EXOC6, FOS, GCNT4, GFI1, GLI3, GLIPR1L1, GPS2, HCFC2, IDO1, ITGA9, KRT6B, LHB, LIPC, LUC7L3, MAP1A, MCM7, MDFI, MEN1, NAP1L5, NCAM2, NOTCH1, PARK7, PEAR1, PLSCR3, RAD50, SLC1A1, SLFN14, SOD1, SUMO1, TBXT, TIAM2, TMEM63A, TSEN54, TTN, YOD1

Column: NIHMS1554664-supplement-Sup_DataSet_4.xlsx-GO_AD_FB-Unnamed_96
Genes (55): ACER2, ANKRD1, ANXA11, ATP6V1B2, AVPR1A, CATSPERD, CD55, CGB3, CPSF4L, DNM1, DOCK4, DOT1L, EPHB1, ESD, FGF8, FOXO3, GBP1, GH1, GPC2, GRIN2C, H3-4, HIPK1, IFNAR2, IL5, KCNJ2, KRT5, LHCGR, LHX2, MAK, MBD2, MEN1, MYO1E, NOP56, OSMR, PARK7, PEMT, PLRG1, PPARGC1B, PPL, PUSL1, PYGO2, RAMP2, RELN, SH3GL1, SIRPA, SMURF2, SRF, STIM1, STX1B, TRPM2, TSPYL6, UFSP2, USP18, USP8, ZNF704

Column: NIHMS1554664-supplement-Sup_DataSet_4.xlsx-GO_AD_FB-Unnamed_97
Genes (55): ACSM1, AKNA, AKT1, ATF5, CASQ2, CATSPER1, CBX3, CD2AP, CDX2, CHRNB3, CHST4, CNDP2, COLEC12, DCST1, DFFB, DHH, DKKL1, DVL1, EFTUD2, ELP5, ERBIN, GNG3, GRIP1, GTF2A1, IRAK2, KRT16, MACROH2A1, MAN1B1, MAPK1, MAPRE1, MUC5AC, NCOA7, NEURL1, NF1, OPRD1, PARP10, PARP2, PIWIL2, PKD2L1, PPARGC1A, PPP1R9A, PWP1, RAB29, RARA, RASGEF1B, RRP1B, SOD1, SORBS3, SP3, TLE5, TMC2, USP7, VAPB, VAX1, XRCC6

Column: NIHMS1554664-supplement-Sup_DataSet_4.xlsx-GO_AD_FB-Unnamed_98
Genes (55): AKT1, ARHGAP35, BCAT2, CCND1, CHD3, CHMP4B, CHRNA6, CNOT7, DEFA3, DHX15, DKK1, DNMT3A, EIF3A, FSHB, FUBP3, GPX4, GREB1L, GSTT2B, H1-8, HAND1, HOMER1, HOXA7, IPO13, ITGB1, JUP, KCNH1, KRT14, MED25, MESP1, MGST3, NEXN, NLRX1, NODAL, OTOP1, PDGFA, PDGFRB, PICK1, PLCG1, PPARD, PROK2, PTK2B, PTPN22, RGS14, SERPINA1, SETDB2, ST8SIA3, TAF3, TNNI3, TSEN34, TWNK, UMODL1, USP17L2, UVRAG, VAMP8, VPS37B

Column: NIHMS1554664-supplement-Sup_DataSet_4.xlsx-GO_AD_FB-Unnamed_99
Genes (54): ABCE1, ACTL7A, ARPC5, CAT, CCR1, CD3E, CFD, CHAC2, CNN1, CREB3, DDIT3, DEFA1B, DISP1, EGR1, ERN2, FAM161A, FBXO7, FCN2, FHL5, GSTM4, HTR3B, IL5, INS, ITGB1BP1, ITPKB, IZUMO1, KRAS, LZTS2, MDK, MPI, NIBAN2, NUP153, OPRL1, PCDH15, POLR3K, PRM1, RPS6KB1, RUNX1, SEPTIN4, SLC5A5, SLC6A3, SMAD3, SMAD4, SPTY2D1, STK11, TAF10, TGFB1, TRMT61B, TSEN15, USP17L10, USP3, VAPA, WNT5A, ZBTB16

Column: NIHMS1554664-supplement-Sup_DataSet_4.xlsx-GO_AD_FB-Unnamed_100
Genes (55): AGRN, AP1B1, BGLAP, CAV1, DDX5, DPM3, EDN2, F2RL1, F2RL2, FNBP4, GH1, GRIK4, GSTM1, HRC, IL1A, IL23R, IQGAP1, IRF4, KIF5B, LHX3, LHX9, MED23, MEN1, P2RX1, PARP1, PBX3, PLA2G4F, PNP, POLD4, PON3, PRMT2, PTGES3, PTK2B, RNASE10, RPL5, RUFY2, SEC16B, SIGLEC10, SLC26A1, SMAD3, SMG5, ST6GALNAC6, STK24, SUPT7L, TAOK3, TBC1D20, TMOD4, TOP3A, TP53RK, TSPYL5, TUBD1, TWF1, USP17L17, WNT3A, WNT5A

Column: NIHMS1554664-supplement-Sup_DataSet_4.xlsx-GO_AD_FB-Unnamed_101
Genes (52): ADAM15, ANG, B3GNT3, CADM3, CDK5RAP3, CR1, CREBRF, CTNNB1, CTTNBP2NL, EPHB1, EPHX2, EPS8, F2RL1, FASN, GATA3, GSTM5, HAND1, HTRA2, IL18R1, INS, ITGB1, KAT2A, LPXN, LRP1, MDFIC, MET, NCKIPSD, NEFH, NLRP3, NPM1, NPVF, OLFM4, PCID2, PLCB1, POP7, PRM1, PRNP, PTF1A, SAFB, SCD5, SEPTIN12, SLC38A2, SLC6A4, SPAG16, SPTA1, TCP1, TGS1, TRPM4, TRPV5, TSSK6, TUBB4B, VDR

Column: NIHMS1554664-supplement-Sup_DataSet_4.xlsx-GO_AD_FB-Unnamed_102
Genes (52): ALKBH8, ANKRD6, CCDC88A, CCT3, CLP1, CNOT2, CRY2, DAG1, DLG2, DSG1, EFNB2, ELOVL6, ENOPH1, ENSA, FARP1, FOXH1, FUT7, GHSR, GPER1, GPX1, GSTM3, H2AC25, HLF, HOXA3, HSPH1, IFI16, IL18RAP, ING2, KATNB1, MPP2, NEDD8, NPAS2, NUPR1, PRM3, PRPF19, RAB13, RNASEK, SHROOM1, SLAIN2, SNCA, SPTAN1, STX1A, SUB1, SYK, TAB1, TICAM2, TLX1, TNNT3, UBFD1, WBP2NL, ZBTB1, ZNF689

Column: NIHMS1554664-supplement-Sup_DataSet_4.xlsx-GO_AD_FB-Unnamed_103
Genes (51): ATF2, CAMK2D, CCT4, CGA, CHRNA10, CKAP5, CSE1L, EHD4, EPS8, ETS1, FKRP, FMN1, GHRHR, HEYL, HIF1A, HPCA, IFT20, IZUMO1R, JTB, KLHL40, LFNG, MAP3K7, MICALL2, NME2, NUP210L, NUP214, PARP10, PIK3R1, PITX3, PLA2G1B, PRPF40B, PRSS37, RELA, RPL23, RTF1, RWDD1, SLFN14, SNCA, SOX12, STAT3, TNFAIP1, TNNI2, TNRC18, TRIM44, TRMT112, TRPV4, TRPV6, TUBA3C, UTRN, WWC1, ZC3H12A

Column: NIHMS1554664-supplement-Sup_DataSet_4.xlsx-GO_AD_FB-Unnamed_104
Genes (51): ACSM6, ADTRP, ANGPT1, APOE, AVPR1A, AXL, BHMT, BOD1, CD2AP, CDKN1A, CFL2, CPSF6, CRHBP, DDOST, E2F6, EBF3, EDAR, EGLN1, EPHB6, EXT1, GATA5, GLRB, GPSM2, GRID2, H3C13, HAVCR2, MST1R, MYO1D, OR1D2, PDE1B, PHOX2B, PRM3, PTTG2, RAB3GAP1, REN, RNF6, SAXO6, SCCPDH, SKI, SMARCC1, SPTY2D1, SRSF5, SUMO1, TCERG1, TFR2, THUMPD2, TJP1, TRMT10C, UVSSA, VASP, VDAC2

Column: NIHMS1554664-supplement-Sup_DataSet_4.xlsx-GO_AD_FB-Unnamed_105
Genes (49): ACVR1B, ALDH1L2, BAG2, C12orf57, CCN4, CCT2, CDK5R1, CRYAB, CSGALNACT1, CTU2, DBH, DBNL, EGFR, ENAH, EPO, FADD, FBXO11, FOS, GALR1, GCK, GLRA1, GNAZ, GRIA4, H2BC21, LHX2, LPL, LYN, MED30, NMUR2, NR1D2, NUP153, PARK7, PKNOX2, PPARD, PPARGC1A, RALB, RAMP3, RCAN1, RRAS, SDC1, SERINC5, SMARCD2, SUZ12, TCL1A, TMF1, TRAK1, TSPYL5, UBE3A, ZPBP2

Column: NIHMS1554664-supplement-Sup_DataSet_4.xlsx-GO_AD_FB-Unnamed_106
Genes (49): AGPAT2, AGT, AIF1L, ALG12, ALOXE3, BDKRB2, BMP4, BTG2, CACNB2, CETN1, CHRM3, CXADR, DAB2IP, DLX4, EGFR, EHD1, FHL2, GATA3, GPER1, GRM1, GSTO1, H1-10, H1-8, HOXB9, HYAL3, KIF20A, LORICRIN, LRP1, MAPK14, MFHAS1, MTHFS, NDRG1, NQO2, NR2E1, OPRD1, PARK7, PKP4, PROP1, RNASE4, SFRP2, SOX6, TELO2, TET1, TGFBR1, TLR3, TNRC18, TSLIG1, TUB, XPO7

Column: NIHMS1554664-supplement-Sup_DataSet_4.xlsx-GO_AD_FB-Unnamed_107
Genes (49): ACSL3, ALOX12B, ARL6, ATF2, CATSPER2, CENPC, CGAS, CHMP2A, CTC1, CTSV, CXCL10, DAB2, EDF1, EEF1A2, EEF1D, ELAPOR1, EPHB1, ETFBKMT, FPGS, GALNT9, GHR, GOT2, HDAC5, HSD17B12, IMMT, KRT6A, MYBPH, MYF6, MYO1A, NKX3-1, NUP214, PANX1, PARD3, PUS1, RAB11FIP2, ROBO1, RUVBL2, S100B, SMAD2, SMYD3, SOX9, SRD5A1, SRSF3, STAR, TADA3, TLR4, TPPP2, TRIM62, ZP3

Column: NIHMS1554664-supplement-Sup_DataSet_4.xlsx-GO_AD_FB-Unnamed_108
Genes (49): ADAM2, ALOX15B, APIP, ARHGEF2, ARPC4, BCL9, BIRC2, CATSPER4, CCDC66, CCL21, CD8A, CDC25B, CLIP1, CXCL11, DNAH1, DVL1, FBXL4, FOSB, FOXO1, GGH, GSN, H3C13, HTRA1, IL11RA, IL1B, JUNB, LHFPL2, LOX, MYF5, MYL3, MYO5B, NAP1L1, NMUR2, NPM1, NSUN3, NUP85, PHB1, PHOX2B, PLEKHA1, PROM2, PROX1, PTPN12, PYDC1, ROBO1, ROCK2, SETD1B, SOX11, TBCK, UBE2G2

Column: NIHMS1554664-supplement-Sup_DataSet_4.xlsx-GO_AD_FB-Unnamed_109
Genes (49): ADIPOQ, ADRA1B, ALAD, APC2, APOA1, ASTL, C1QTNF4, CDC42EP1, CEBPB, CEP250, DUOX1, FER, GALNT17, GATA3, GGTLC1, GLI1, GRIA1, H2AC25, IL6ST, INCENP, JUN, MAD2L2, MED1, METTL21C, MMP7, NKX3-2, NPHS1, PDE6A, PPP1R13L, PPP3CB, PRP4K, PRRX1, RHOC, RIPK1, RPP25, SETD2, SLC1A2, SMAGP, SPARC, STAR, STAT5A, SYNE1, TOP1MT, TPM4, TRIB3, TRIM68, TSPYL4, TUBB3, VWCE

Column: NIHMS1554664-supplement-Sup_DataSet_4.xlsx-GO_AD_FB-Unnamed_110
Genes (48): ARID5B, ATIC, CARHSP1, CENPP, CORO6, CTH, DDIT3, DLAT, DLG2, DNAH6, ERBIN, FADD, FCER2, FLCN, FLNC, FUT3, GPR12, H2BC21, HSD17B1, ITGAD, KMT2D, MAPK8, MAPRE1, MSC, MUC1, MYB, MYL2, NKX2-5, NPFF, NR3C1, NUP210, OR10J1, PARK7, PARP14, PRKAG1, PRKCG, RPL23, S1PR1, SDCBP, SELENON, SKA2, SKIC8, SLC26A2, SOX6, SPX, TSEN54, VIL1, VWF

Column: NIHMS1554664-supplement-Sup_DataSet_4.xlsx-GO_AD_FB-Unnamed_111
Genes (48): ACSM5, ADCYAP1, ALKBH4, ANK3, ARHGAP22, ASIC1, BCL2L11, CACNA1H, CCT4, CDK5RAP1, CTNNB1, DSCAM, EEF2, FBXL2, FPR1, GATA2, GLIS2, GNAI1, GTPBP4, H1-10, H3-5, H3C13, IDH1, IGSF8, IK, IL12A, ITGB2, MAPK14, MAPK8IP3, MAT1A, MX2, MYBPC3, PHF19, PLIN3, POR, POU2AF1, PPP1R9A, PTPN2, SLC51B, SMAD2, SMAD4, SULT1E1, TNFSF4, TRPC4, TYW2, UBE3A, WDR77, XPO4

Column: NIHMS1554664-supplement-Sup_DataSet_4.xlsx-GO_AD_FB-Unnamed_112
Genes (48): ACSL1, ACSM2A, ADAT2, ADORA2A, AJUBA, ANTXR1, ARID1A, ARID3B, ATF3, BMP5, BMP6, CD27, CD3G, CEPT1, CXCL10, DKK1, DNMT3L, DSC2, DUOXA1, E2F1, ERCC4, FOXP1, GAP43, H2AC20, H2AX, ICAM4, IGF2BP1, KCTD10, KCTD6, LIF, NMU, NR3C1, PDE4B, PDE6B, POFUT2, PRDM4, PRKCE, PROX1, PURA, RACGAP1, RMDN2, SH3RF2, SIX1, SOD1, SPHK1, SPINK14, VPS4B, XRCC4

Column: NIHMS1554664-supplement-Sup_DataSet_4.xlsx-GO_AD_FB-Unnamed_113
Genes (48): ACTC1, AKT1, APOBEC3A, ARHGEF2, ASCL3, ATF6, BMP6, C3AR1, CARM1, CEP44, CHST9, CLEC7A, CNN1, CSF3, CSNK1A1, DUOXA2, FSHR, GAS2L1, GCNT1, H2AC21, HMGN3, ICAM5, IL15RA, IL6R, INSIG1, LMOD3, MAP3K12, MMP14, MTA1, MYF6, MYO7B, NFKB1, NOC2L, NUP214, P2RX4, PPP1R9A, PRMT8, PTPN11, RBM24, SACK1D, SIN3A, SLF2, SMO, SPINK9, SWAP70, TACR1, TSPYL4, YRDC

Column: NIHMS1554664-supplement-Sup_DataSet_4.xlsx-GO_AD_FB-Unnamed_114
Genes (48): AGT, ANGPT1, B3GLCT, BRAF, CADM4, CCL19, CDO1, CENPP, CHRNB2, CORIN, CPE, DNAJC3, DUOX2, EOMES, GEM, H1-0, H2BC21, HACD4, IGF1R, IGFBP2, JUN, KAT2A, KCNA1, KIF21B, KIT, MSX2, MYF5, NECTIN2, PHF11, PIN1, POPDC1, PRDM16, PRKN, PRNP, RUVBL2, SHARPIN, SMC4, SPTBN4, TADA3, TLN2, TNFAIP3, TRIM32, TRIM56, TRPM1, TSEN15, TTBK2, UBE2Q1, WEE2

Column: NIHMS1554664-supplement-Sup_DataSet_4.xlsx-GO_AD_FB-Unnamed_115
Genes (47): ABHD17A, ACSS1, ACTN4, ADCY5, AKR1C3, AQP5, ARF6, ARID2, BCL2L1, CNTNAP2, CORO1B, CPSF6, CRHBP, EPO, GATA4, GLI1, GRIN2C, H1-10, HDAC5, HEYL, HRH4, KAT5, KDM3A, KIF17, LIF, LMO7, MARVELD3, MIXL1, MTF2, NCF1, NOC2L, OGG1, PPARGC1A, PPP1R35, RAD51D, RGCC, SCRIB, SGK1, SOD1, SPINK13, SRF, SUPT7L, TAF7, TEK, TYW1, WNT9B, ZC3HAV1

Column: NIHMS1554664-supplement-Sup_DataSet_4.xlsx-GO_AD_FB-Unnamed_116
Genes (47): ABRAXAS2, ADIPOQ, AGBL4, ALDH9A1, ARPC1B, AXIN1, BIN1, CATSPERD, CCDC181, CFL1, CYP2E1, DMTN, ELK3, ENY2, FCRL3, FHL2, H1-0, HMGCR, IFNB1, ITGA5, KCNU1, KLHL10, LACRT, MAEL, MAN2A2, MED16, METTL6, MYO5A, NCOR1, NKX2-5, PAM, PDPN, PITX2, PKD2, PSMD9, PURA, SAA1, SCRN1, SESN2, SF3B1, SLC26A2, SMO, TCP1, TSPYL1, VTN, YKT6, ZNF395

Column: NIHMS1554664-supplement-Sup_DataSet_4.xlsx-GO_AD_FB-Unnamed_117
Genes (48): ALDH5A1, ASS1, ATP13A2, ATP5IF1, B3GNT7, BIN1, CADM2, CDK9, CHAC2, CSK, CUX2, CYP27B1, EGLN1, EIF4H, ELOVL2, ENTR1, EPAS1, GAS6, GNRH1, GTF2H2C, HAND1, HDAC2, IPO4, KATNA1, METTL25B, MINK1, NEK2, PAK4, POFUT4, QTRT1, RAPGEF2, RPAIN, SAP30, SDC1, SHANK1, SIGLEC11, SLFN11, SORBS3, SP1, SPINK8, SYNE3, TAF12, TRIM32, TSPYL1, VCAM1, WNT4, XCR1, ZNF366

Column: NIHMS1554664-supplement-Sup_DataSet_4.xlsx-GO_AD_FB-Unnamed_118
Genes (47): ACOT13, ACTG2, AOC3, ASCL2, CAPRIN2, CATSPER1, CCR9, CFL1, CITED2, COPS5, CRH, CYP11B1, ECM2, ERRFI1, GFPT1, GTF2F2, H2BC26, HMGB1, HOXA10, HOXC4, HTR2B, KIF14, KLF4, MAPT, MXI1, MYO1D, NAT8, NSUN6, PDGFRB, PITX2, PPFIA1, PTK2B, SAXO4, SETDB1, SHANK2, ST3GAL2, SUMO1, TAF7, TECRL, TNFRSF11A, TOR1B, TRAIP, TRIM28, TRIP4, TRPV4, VDR, ZFYVE19

Column: NIHMS1554664-supplement-Sup_DataSet_4.xlsx-GO_AD_FB-Unnamed_119
Genes (47): ALOX15, AOC2, APP, B3GNT6, B4GALT3, CAMSAP2, CDK5R1, CEP152, CHD4, CHD5, GPSM2, H3-5, H4C16, HACD2, HAP1, HMGB2, HMGCR, HSP90B1, IL23R, ISCU, JAK1, LDB1, MYD88, NFASC, OSBPL10, PARK7, PBX1, PDLIM1, PER1, PLCE1, PRDM14, PRKAA1, PRMT8, SAXO2, SESN2, SFRP5, SHH, SLIT3, SMYD2, SPESP1, TMEM204, TOR1A, TRMT9B, VDR, WNT5A, XRCC6, ZMIZ2

Column: NIHMS1554664-supplement-Sup_DataSet_4.xlsx-GO_AD_FB-Unnamed_120
Genes (46): A1CF, ACSM4, AKT1, C1QTNF1, CALR, CBS, CNST, CSF1, CTNNA3, CXCL12, DNAH7, DNALI1, H2AX, HDAC1, IFNG, IKBKB, INPP5K, IREB2, KIF19, LCN6, MSTN, MSX2, MYC, NECTIN3, PARP1, PLA1A, PLK1, PPP1R1B, PRKAA2, RAD54B, RELA, RFX4, RHOBTB3, SEPTIN7, SOX17, SPIB, SRSF4, SYNE1, TGFBR2, THG1L, TLK1, TNNC1, TNS4, TRIM24, UBE2J1, WWOX

Column: NIHMS1554664-supplement-Sup_DataSet_4.xlsx-GO_AD_FB-Unnamed_121
Genes (45): ADM, ALDH1L1, BAG2, BCL9L, BLM, CAMKMT, CDK5, CENPW, CHRNA9, CLDN1, FADS3, FLOT2, FMNL1, FOXP1, GNB3, GYS1, H1-0, HCN4, HNRNPA2B1, MAP3K6, MYO18A, NEK6, NEUROG3, NR5A2, NRIP1, OSTC, PDHA2, PFN1, PPARG, PRF1, RAB8A, RAN, RNF26, S100P, S100PBP, SOCS3, SORL1, SUB1, SYK, TBP, TLR3, TNFSF18, TRAT1, VMA22, VPS4A

Column: NIHMS1554664-supplement-Sup_DataSet_4.xlsx-GO_AD_FB-Unnamed_122
Genes (45): ABHD6, ADGRV1, ADSS1, AMIGO1, APOC2, BCL2L10, BHMT, CITED2, DCLK1, DCTN4, DDIT3, DHX36, DPYSL3, DUSP10, ECD, GMNN, H2BC18, HTT, ICAM2, IGFBP5, INVS, MUC12, MYC, MYORG, NDST3, NUGGC, OPTN, PADI2, PDE5A, PPARD, PRKAA1, RELB, RXRA, SCGB1A1, SEPTIN2, SFPQ, SHH, SRF, STRN3, TAF12, TOP1, TRMT10A, USP18, VCP, XPO4

Column: NIHMS1554664-supplement-Sup_DataSet_4.xlsx-GO_AD_FB-Unnamed_123
Genes (45): ADCY1, AGAP3, ALG3, ARID1A, BANF1, BHMT, CD19, CDK5, CENPW, CFL2, CNOT1, CRBN, DCLK1, DNAL1, ELOVL7, ESPN, GADD45A, GCHFR, GJA1, GLP1R, HAND1, HCRTR2, ITGA2, KRAS, LRRC59, MAP3K21, MDFI, MIF, MPHOSPH8, MTCL1, NAP1L4, PCYOX1L, PIH1D1, PKN1, PPP1R36, SERPINF1, SHH, SIGIRR, SMYD1, SRC, STMN3, TEAD1, TIGIT, TNFSF11, TRPC3

Column: NIHMS1554664-supplement-Sup_DataSet_4.xlsx-GO_AD_FB-Unnamed_124
Genes (44): ACSL6, ANKRD2, ARG1, BCAS2, BMP5, CCNE1, CLIC4, CLU, DECR2, ECT2, EPHB2, FBP1, FHL2, FOSL1, GPR4, GRIK2, GSTO1, H2BC18, HAND1, IL1B, INPPL1, IPO8, IZUMO1, KANK2, LRPPRC, MYO5A, NFE2, NODAL, NR3C1, OST4, PCNA, PPP3CA, PRKACG, RPS27A, RRAS2, SHTN1, SOCS1, SPRED1, TCEA1, TRPC6, TTLL5, WTAP, XRCC6, YWHAE

Column: NIHMS1554664-supplement-Sup_DataSet_4.xlsx-GO_AD_FB-Unnamed_125
Genes (42): AASDHPPT, ACY3, ARF6, ASCL4, B2M, B3GNT9, BCL9, BMAL1, BNIP3, CCN2, COPS2, COPS5, DCPH1, DDRGK1, EPHB3, GHRL, GPLD1, GPR35, H4C16, HSP90B1, HTRA2, KLHL17, MYH6, MYOF, NAP1L4, NCOA3, NDST2, NUMB, PDCD6IP, PPP2CA, PRKD2, PRKN, SFRP2, SGPL1, SLC37A4, SMAD5, SRSF11, STXBP5, TMEM214, TPM1, VASP, VTN

Column: NIHMS1554664-supplement-Sup_DataSet_4.xlsx-GO_AD_FB-Unnamed_126
Genes (43): ACADL, ACADM, APBB1, CACYBP, CASP9, CCR8, CDK1, CHP2, CPE, CSNK1A1, DDOST, DEDD, DSC2, DSTN, EDEM1, FBXO22, FGD2, GGT6, GGTLC1, GPAA1, GTF2F2, HES1, IFNW1, IRF7, MEPCE, NCOA6, NDN, NKX3-1, NOL3, PRIM1, PRKG2, PTPN22, RMDN3, RPS19, RTEL1, SLC16A10, SYK, TCF21, TCP1, TERF2IP, TMEM201, TRIM25, USP22

Column: NIHMS1554664-supplement-Sup_DataSet_4.xlsx-GO_AD_FB-Unnamed_127
Genes (42): ALG11, CD300LF, CD36, CDC37, CHMP3, CMTM3, CRBN, DEFA1, DSG3, EEF2, EGFR, ENDOG, F2, FOXO3, FOXP1, GHR, GSTM1, HSPH1, ID1, MEF2D, MYBPC1, MYO1A, MYO1C, MYOCD, NTM, PDHB, PLCE1, PLOD2, PRDM14, PRKRA, PRPF3, PTPN22, RNF2, RPL34, RRM1, SHCBP1, STAT6, STC1, STOML2, SUPT3H, TOP1, TRERF1

Column: NIHMS1554664-supplement-Sup_DataSet_4.xlsx-GO_AD_FB-Unnamed_128
Genes (41): AQP2, AURKB, B2M, BECN1, CADM1, CARNMT1, CAT, CRTAM, CTNNB1, DSC3, GIP, GPR157, GSTM3, GSTM4, H2BC18, HMGCR, ITGAV, KCNIP3, KIF4B, KLHL26, LBH, MDFIC, MED20, MFHAS1, MTA2, MYO18A, PALM3, PENK, RGS2, ROCK2, SACK1E, SERP1, SLC16A3, SLC27A4, SMAD3, SMAD4, SPP1, SYF2, TRRAP, UXS1, WNT5A

Column: NIHMS1554664-supplement-Sup_DataSet_4.xlsx-GO_AD_FB-Unnamed_129
Genes (40): ACADM, ACER1, AGRP, CCT7, CTNNB1, CXCR2, CYP2J2, DLGAP5, EEF1AKMT1, FARSB, FLNB, H2AJ, HES1, HSPA8, HTR3A, IZUMO1R, KIF18A, KLF9, LOXHD1, LRP4, LYN, MAT2A, MYO6, NSL1, PAK1, PIK3R2, PTDSS1, PTPN1, RBM14, RCC2, SETD2, SHOX2, SLC40A1, SOD1, SOX4, STAT1, STC2, TCF4, TMIGD3, TXNL4A

Column: NIHMS1554664-supplement-Sup_DataSet_4.xlsx-GO_AD_FB-Unnamed_130
Genes (40): AHCYL2, APP, ATP1B1, ATPSCKMT, CACNG2, CASP4, CD36, CHST14, CLIC4, CTNNB1, DDX41, DEFA3, DNAI1, EHD1, EIF4G1, FGF2, GTF2F1, LMO7, MAG, MDM2, OPCML, OTX1, OXTR, PPP1R8, RBP1, RGS4, RPS3, RWDD3, SEPTIN1, SF1, STAT3, STXBP3, SVIL, TERB1, TGFB3, TLE1, UBE2Q1, UGT2B28, VAMP5, VIL1

Column: NIHMS1554664-supplement-Sup_DataSet_4.xlsx-GO_AD_FB-Unnamed_131
Genes (40): AGT, AKAP9, CASQ1, CDH2, CEBPZ, CLIC4, CNTN2, DDX4, DEFA1B, DUSP15, EIF4G2, EPB41L5, ESRRB, EXOC3, F2R, FASN, GTF2E2, HJV, HTR1B, ING2, ITGA5, KCNAB1, LCP1, MDFIC, MED1, MGST3, MT1B, MX2, MYO5A, NEUROG3, OPRD1, PLA2G2F, PRKDC, PROX1, PTN, RAP1GDS1, SGK1, SNX4, TUBA1B, ZNF675

Column: NIHMS1554664-supplement-Sup_DataSet_4.xlsx-GO_AD_FB-Unnamed_132
Genes (40): ABITRAM, ACVR2B, ANTXR1, ARID1A, ATF2, BCL2, CAV2, CDC42EP1, CERS2, CNOT7, CSGALNACT2, CXXC1, DDX6, DNAAF4, ENKD1, GART, GPAM, HNRNPAB, IFNE, ITGA4, KAT7, KCNC4, MAX, MDM2, MRAP2, MT1E, MYH6, NPNT, OR2A4, PARP1, PTGIS, RAC1, ROBO2, ROR2, RPL29, TAOK2, TEN1, TRPC3, UTS2R, WNT10B

Column: NIHMS1554664-supplement-Sup_DataSet_4.xlsx-GO_AD_FB-Unnamed_133
Genes (38): ARFGEF2, B3GNT2, BAAT, BAIAP2L2, CALM2, CAV1, CAV3, CBL, CENPF, CTH, CXCL9, DCXR, EGLN2, EIF2AK3, GCG, GOT1, GYPC, HEMK2, IFITM2, IRS1, IST1, KCNH1, MYO1C, NEK6, NLGN1, PLA2G4D, PRR5L, PRRX1, RACK1, SMARCA4, TAF13, TIRAP, TXN, VGLL2, WNT1, WNT4, ZFPM2, ZPBP2

Column: NIHMS1554664-supplement-Sup_DataSet_4.xlsx-GO_AD_FB-Unnamed_134
Genes (38): ALDH4A1, BPHL, CAMK2D, CHUK, CPN1, CPT1C, DTL, ELOVL6, EXOC7, FABP4, FOS, FSHR, HDAC1, HSPB1, ID2, IFITM1, IGFBP7, IL1B, MDM2, MYL4, MYOD1, MYOZ2, NECTIN1, NIBAN2, NLGN1, PDCD4, PEAR1, RXFP3, SLC39A8, TACR1, TBCC, TDRD9, TFDP1, TNNT2, TOR1A, VPS13C, YLPM1, ZNHIT6

Column: NIHMS1554664-supplement-Sup_DataSet_4.xlsx-GO_AD_FB-Unnamed_135
Genes (38): AGBL4, ANK2, ANXA2, ARPC1B, ARPC5L, CD81, CHRNA5, CPNE1, CREB1, CYP1B1, DNAH8, FOS, FOXN2, FTCD, GALR2, GBP1, GSTA4, HAX1, IHH, INSR, LDB1, MYO7B, NR5A1, PAXIP1, PLCL1, PPP1CA, RBCK1, RBM25, RHEB, RIPK3, SFPQ, SLC5A7, STX6, TMBIM6, TPM2, UBC, UFM1, ZP3

Column: NIHMS1554664-supplement-Sup_DataSet_4.xlsx-GO_AD_FB-Unnamed_136
Genes (38): AUTS2, BCL2, BCL2L1, CATSPER4, CCR3, CHST11, CREB3L4, CYP2C9, GCC2, HMGCL, ID1, IRGM, ISG15, JUP, KIF25, KLHDC8B, LPAR6, MEF2D, MLIP, MORN4, MTHFD2L, MXD3, NLGN1, NR2C1, NRL, PASK, PRDM12, PRKAG2, RASA4B, RCSD1, SMNDC1, SUMO1, TCF21, TGFBR2, TNIK, TRIM29, VWF, XPA

Column: NIHMS1554664-supplement-Sup_DataSet_4.xlsx-GO_AD_FB-Unnamed_137
Genes (38): ACTN4, ASCL5, ASTL, BCL2, CARD9, CHRNB4, CRY2, CYP2C8, DOCK5, DSEL, EPHA4, GAP43, GMFG, ITGAM, JUNB, KIF23, LCP1, METTL21C, MIS18A, MSX2, PKD2, PPFIBP1, PRKD1, PSEN2, PTCH1, RANBP6, SERINC5, SH3RF1, SMAD2, TBL2, TCF23, TEKT3, THRA, TICAM2, TPO, USP19, VPS16, ZBTB17
